Gene lists read by software from the paper's tables and supplementary files (Rummagene). Names were converted to human gene symbols, whatever the organism studied; row order is not kept.

Genes (1241): EIF6 SNED1 L1CAM BZW1 PLAT SPTBN2 LANCL3 DCUN1D2 CAB39 OSBPL10 YTHDF2 ERI3 EIF1B VPS8 CHST2 UNKL RAB23 CROCC DNM3 JUP POC1B SCEL EMX2 HAVCR2 CLTC BST2 IRF2BPL LCA5 BMP2K MDC1 TRPS1 RSU1 ATP13A3 BCO2 NRBP1 RAB11FIP5 SOCS5 ACTB U2AF1 HEXA SEMA4C NDUFAF4 VILL ZNF239 GSAP RAB30 VAT1 DMTN MXRA8 IL6R FIGN PTPN11 ECSCR F13A1 EIF4G2 TP53BP2 TBXA2R ARCN1 PER1 SLC7A4 DDX54 HERC6 HARBI1 MSRB2 FBXO28 NDRG4 PDGFC SACK1G ZCRB1 EVPL MYCBPAP CDK5RAP2 DIABLO CCDC28B NES RND1 P2RY2 BRCC3 ADAMTS10 DYNC2H1 MMGT1 MYO1C PRDM16 SMAD5 NEURL1 MPHOSPH10 ANKRD42 NUP35 ZNFX1 HGF PIK3CD TADA2B EPCAM ECM1 CLIP3 CD14 CEP57 SMYD5 ANAPC2 ARRB1 TRIB1 MMP11 EHD4 PAX2 RIOK3 CLIP1 ZNF516 IL15 FAM43A LPAR6 SACK1H RHOBTB2 ITGA2 PYGB DOCK2 RASGRP3 CNKSR3 ASF1A CPED1 JUN NAT10 TFIP11 GALNT1 HOMER1 ZFAND2A COL4A2 RHOJ SLC23A2 WDR43 SRP72 SLC3A1 LPIN2 PNPLA6 MLXIPL DTNBP1 MAML2 PNPLA8 PIK3R6 EIF1AX CMPK2 ARHGEF6 LTV1 ISLR MCRS1 YRDC PTPN6 DDX18 MTDH MX1 TTI2 SECISBP2L SESN2 RAE1 ORMDL3 PROX1 PRRG4 PRPF40A SIX5 CSRP1 USP18 PDE6D DENND6B NT5C1A ITGAV TP53INP2 GPATCH11 ERAP1 EFNB2 PLIN5 PRKAR1A ACKR3 BAZ2B DUSP14 PRPF38A SEC14L1 SLC38A6 TTPAL BAZ1B CLMP BYSL FRS3 ACAP1 UGDH ACSM3 THOC3 OSBP WAC ABHD5 PRRC2B CAMKK2 IZUMO4 ST8SIA1 ATG2A IKZF1 TMEM222 HCFC1R1 STXBP5L CLK1 EIF4E CD34 CUL9 SCNN1A PLXND1 FRYL GLB1L PTGER4 LDHB ST3GAL5 MAP3K13 ZFP36 PSMD11 JADE1 ZNF467 NRARP AP3M1 DPP9 TRPV6 SLC4A3 MAPRE1 EMP2 BAIAP3 CDR2 KPNA1 KDM6B RECK TAS1R3 CPM CEP131 RANBP9 SLC20A1 FSCN1 ZNF367 BGN CDC42EP3 KRABD3 GULP1 TBC1D9 CCDC141 CAMK1G WDR81 TXNL4A NYNRIN TMEM134 MRS2 NOL10 TRAF5 ASAH1 SYNCRIP MSN COL4A1 SLC2A10 MAST2 DYRK3 SPTY2D1 USP14 ARAP3 CBX6 DIP2A ARIH2 FA2H HSD17B4 PPP2CB DLG3 ATP13A2 PFKFB3 ZMYM3 ANXA1 FAM219B PSMD12 WDR86 DOT1L NOL8 ZKSCAN1 SRGAP3 CDA SMPDL3B CSTF3 RSAD2 SLC9A5 VPS72 CIRBP TMEM115 MAFK CPSF2 ATP10B MAST4 OBSL1 NSMCE2 IL16 RFESD MTPN STRIP2 ILDR2 NAGPA ADCY6 AGRN PPCS HOXC6 ALDH1A3 F2RL2 MBNL1 DCTN5 ELF5 PRDX2 TSPAN5 PDE12 CCDC50 CCDC102A UBLCP1 DISP1 WNT7B CDC50A DENND5B ANTXR1 RABGEF1 DUSP16 MPDU1 ETF1 MAP3K14 ZBTB5 ZFAND3 METTL1 IFIT3 DHX15 GRHL2 CEP250 IFFO2 TAF7 ILK ENPP4 SMAD4 CPT1A HABP4 CTNND1 PECAM1 PREB RTN4RL1 ZC3H18 SBDS TRIM65 TULP3 PSME3 PLIN4 VIM FNIP1 MTIF3 RAB10 RGS16 MINPP1 STOX1 CALM2 SMARCE1 AFF1 PI4K2B MYO7B PBXIP1 TIPE1 DYNC1LI1 WDR45B HERC2 SRP54 PARVA HDAC10 SALL2 MAP3K5 IGFBP4 ANKRD28 PAQR8 BEND5 PSMD3 DAPK2 CLCN6 TJAP1 RFX5 DDX56 NLE1 POU3F3 AKAP5 RPS6KA3 TACSTD2 FARSA LMNTD2 RCN3 SLC13A4 SLC33A1 GATA5 UBQLN1 ITIH5 PRKAB2 LTBP1 EIF5 SIPA1L1 BBS12 DPH3 URB2 MISP INMT PRKCH SRSF5 HSBP1 ARHGAP42 WDR36 STK4 TRMT2A MAPKBP1 SRRM2 GLRX RPP40 PGRMC1 PLXNB1 POLR2M AZIN1 TGFBI SMAP1 TRNT1 GANC BCAT1 NRG1 ACTN4 PTK2B SNX27 CDYL2 TMEM126B BATF2 DAAM2 KMT2C NOLC1 PACSIN2 PRKRA CD5 PCBP1 EFEMP2 ZBTB33 LSG1 FDFT1 RAB29 LPP HOXD3 PSD NDFIP2 TIAM1 OSR2 WWC1 RBM5 LNX2 EBF1 CFLAR EPSTI1 VCAM1 GEMIN6 ERBB2 GRAMD1C AATF MRM1 CLCF1 PIGH EMP1 PRRC1 DHRS1 PPM1K RYR2 CMAS LMNB2 PTPN23 DYNC1I2 HCAR1 SYT12 GPT2 LRRC45 AKTIP LZIC LONRF3 RAB6A PLK3 FAM111A CTSO TBCCD1 SMAD6 GDE1 ABCC9 SLC4A8 PIP4K2A GOLGA5 UCP2 KIF1B SCAF11 CD93 ABCC2 STRAP MSH2 ARMCX1 ARF4 ST8SIA4 CPN1 FBXW11 MEP1B SLCO2A1 CIAPIN1 ZBTB16 CYTIP SAFB2 MLLT3 GORASP2 GNPNAT1 CCDC82 EIF4G1 RSPRY1 SORBS1 TEAD1 PARP1 PPM1A PLEC EAF1 LMNA SYTL2 IFT54 CHUK DLST SLC6A17 SENP3 THRA WDR6 TBC1D2B TUBA1A HBS1L NAA50 UBE2D3 GPR153 NOP9 HADHB IFI44 DNAJB5 ZNF652 ISG15 MCF2L ITGA1 LYSMD3 IGF2BP3 FAM114A2 HOXB6 ATP6V0A4 FGL2 IKBKB EIF4H ABHD8 RRP15 RAB21 MAGI3 AK5 ATP2A3 OAS2 RUNX1T1 TRPV5 SLC1A5 PTPN18 ABI3BP CD40 HNRNPH3 RNF125 JDP2 FAM171A2 SURF6 RAB17 MXD3 ITGAL SETX EPS8 ZNF185 SARAF ATG13 CDH5 PARP12 NOP56 RERG VAMP2 WIPF2 TNFRSF1B XPO6 DGAT1 SCUBE1 OSBPL9 PPP2CA HPN MEF2A GIMAP8 GNAZ P2RX5 DDX60 SEMA4A PPP2R1B PSAT1 HSPA9 DUSP10 SURF4 PDGFRB SLC44A2 ACTG1 RGL2 GAR1 CCDC61 ZNF451 ATP6V1B2 MYLK C4A NOS3 PHLDA1 TUBB4B CRYM NHLRC3 MRPL18 HIP1 TGDS CLDN6 DESI2 LRRC32 ARHGEF10 APAF1 RDH13 WASF2 PDE6A DPM1 SLC17A1 SRSF3 LMO2 ROCK2 LIMS2 IP6K2 FN3KRP EIF2S1 BAIAP2L2 FCHSD2 TEFM FLAD1 LPIN1 CCL27 CDKL2 SLC26A2 TOMM34 APEX1 EZH1 NFATC3 POLR3F SERPINI1 EVC KLHL5 BCAM NMD3 THBD TMEM45B HNF1B OAS1 XRRA1 ASAP3 SRPRA AIFM3 MRPL15 DNAJC5 RRP36 TCEA2 KDR USP16 PCMT1 CELSR2 POLR3E ARVCF ARHGDIB CD2AP HIPK3 B3GALT4 HEYL TAF9 FAT2 PLAGL1 FGFRL1 ADAM22 ADAMTSL1 MAGOH DOCK10 MOSPD1 HIC2 SIM1 COPS8 SMTN NPHS1 NPRL2 MANBA CAD IPCEF1 PDK4 MYO1E SFRP1 TC2N SUN2 KDF1 PRR5L S1PR1 ASB6 TEK DTNA SH3BP5L FN1 ZSWIM3 TMX3 PGAP2 HBEGF RASAL3 SMG9 HNRNPH1 WDR76 LYPLA1 MRPS30 MBD5 TBL3 SLAMF8 ARMC1 GNL2 CLCA1 CNTLN PARVB RASGRP1 CNOT7 IMPA2 ERRFI1 METTL25 EGFLAM SLC39A8 LRRC8A DDI2 KCNE4 NSFL1C SCUBE3 CEP44 PTPRE GLIPR1 PEX5 TSPAN9 IBTK KLF10 SNAPC3 CPXM2 GIMAP6 FZD5 PGM5 NLRC5 REC8 IGFBP5 TUBA1B EIF2AK2 EPHA2 HSPA14 PDE3B LGALS3BP HOXA10 WNT5A IQSEC2 KIF5B DVL2 PRKDC CEP128 TRADD ROBO4 DKC1 TYK2 BSND IFT122 CBX1 NTHL1 DOK2 TXLNB SFXN4 MKKS SLC17A3 MSANTD2 PATZ1 MKRN2 INSR GOSR2 DSTN GPATCH4 CASKIN2 TP53BP1 TRIP6 IPO5 DUSP1 SLC6A8 FKBP4 RASSF2 AVPI1 BRIX1 KTN1 ITPRIPL2 ZNF622 HOXD10 IGFBP3 WRAP73 PLXNA4 MPPED2 EXOC5 GRIA4 ANXA7 MAGI1 FLCN FKBP5 SGMS1 MAPK6 FLNB LGMN MMADHC FCGR1A ORAI3 NUFIP1 ITGA7 PRELP ADAM11 RRAGD CXCL2 SDC1 METAP1 HERPUD1 SYNPO UMOD EDNRB EMILIN1 SLC25A24 WSB2 SFRP4 FOSL1 CFL2 PLCD1 KREMEN1 PLEKHH2 AIF1 IFT140 SAP30BP QSOX2 BTBD1 RCAN1 EZR PRPF40B MEST NDRG1 LPCAT3 TMPRSS2 NCOA1 TMCC3 CRISPLD2 SLC16A6 TBC1D32 NKD1 EVI5 WSCD1 PROM1 DCUN1D4 PLEKHM1 ELAVL1 FUT2 TGM3 NRP1 SLC51A L3HYPDH METTL9 MRTO4 EIF3E MITF ADORA2B ATP6AP2 PI4K2A SEMA4D RARG TMEM120B OSBPL3 PTRH2 RNF103 RGS2 CNBP MLF1 RAB36 CEP83 PRMT6 LSM3 FOXJ3 IFIT2 NFX1 USP24 CKB DNAJB9 MEIS2 TMEM150B PLD4 ARMCX2 EXOC3L4 ACTN1 ALDH16A1 PTGIS HERC4 DLC1 PTGFR TSR1 ZBTB12 NOM1 CRB3 ABCA6 SLC4A11 DUS4L MAP2K3 PPP2R3C CTNNA1 RGS6 CIITA VAPA NCBP2 RAF1 ZC3H12D MBNL2 UAP1 KCP MAPK1IP1L CBR1 AHSA1 SH3BP5 CHKA MCAM CXXC5 AVL9 ZBTB43 DES DPYSL2 ITGA6 APOA4 AKR1E2 ZBTB10 GCGR DNAH11 SLC51B TXNDC9 PAK1IP1 ALYREF CCKAR KIAA1614 SEMA7A SLC25A33 CNTNAP1 SLC12A4 BCAT2 DCLRE1B TMX4 NPLOC4 GAS6 PLEKHO1 TMEM116 KCNJ2 PABPN1 HDAC2 HERPUD2 PLEKHF2 XRCC1 AQP6 ZDHHC9 CTSC ATXN7 CYYR1 ELMO2 EPHB4 SPCS3 WDR1 EVA1A ISG20L2 ADRA2C SPAG1 ROBO2 NOSTRIN SPTLC2 FYRD1 SF3B4 SLC31A2 SVEP1 ATF7IP2 EIF3B CERS4 GTF2H3 TTC19 ZSWIM1 ZMIZ1 VANGL2 PEX6 ATG4D PIP5K1C TAGLN ARHGEF18 HSD11B1 SFI1 HPS1 PLCB2 SUGP2 AAK1 SLC4A7 STAM MAP3K2 PMEPA1 UBE2G1 SUMF2 TAF5L COLEC12 ABTB2 MSMO1 CUL3 CASQ2 PDCD4 AMIGO1 OLR1 RALBP1 UTP15 STEAP1 HOXA9 TRA2B BTBD19 SMAP2 SOWAHA TTC1 DHRS3 EPOR CD9 PDE4A RNMT ZMIZ2 TRMT61A LPCAT2 TMEM41B LAS1L POR RHBDD1 HDAC5 ADHFE1 TBC1D10A CERK UTP20 ITGA8 CSPG4 LDLR VPS37B GRWD1 SHROOM2 GRTP1 MAF JARID2 ABCE1 DSE ASB4 ATF6 GALE CDV3 HYAL2 GATA2 RSL24D1 CFAP46 B4GALT1 MFAP3L XRN2 CRTAM RNF43 PDLIM1 PARVG KAZN FGD3 NQO2 METTL6 PAWR DBN1 PITPNA IFT80 RFTN2 UXS1 MRPS35 PRKCQ NCDN HNRNPH2 POU2F3 PLA2R1 COL4A5 ITIH2 BOK VPS13B ZNF354A ABI1 POP4 IGSF9 DNTTIP2 CORO1C RFK ZMYM6 IL33 KIF27 IPO7 DPH2 NRAS SCLY FLRT2 ABCA5 EVI5L SUPT6H ACOT9 GNAT1 PIGC HOXB3 HCFC1 PPRC1 HBP1 FASTKD4 UBA3 COL6A3 PPP1R15B TELO2 IRF1 ANKRD11 SEC24A MYO5C SOX4 ACER2 FADS6 TMEM164 LOX TMA16 KDM1A GRB2 HIVEP2 KDM2A HIVEP1 CNN2 VPS4B GFM2 HNRNPR NCKAP1 TRPM5 PLOD1 NDE1 ZBP1 CAMK1 ZHX3 DNAJB1 SOX12 HIPK1 CARF POLI TRIM25 SRD5A2 TMEM129 SNRK CAPN2 SOWAHB ATP6V0D2 INPPL1 ADRA2B DNAJA2 BRMS1 LIN7C BAG3 COPG2 ANKRD33B THUMPD1 NINJ1 MAP6D1 PHF19 DDX24 GPRASP1 SPNS2 SMS ADRA1A CCDC88C AMBRA1 DZANK1 EEA1 CRTAP C8B IL11RA GLIS3 CLEC14A CLDN10 STAT2 TP53I11 APBB2 RSL1D1 ASIC1 RAPGEF1 PDE4C EXD2 PHACTR2 NOL6 CSF1 GSK3B FGD2 ZNF667 DDX3X SLFN11 RILPL2 SLC7A6OS ARIH1 PRKAG2 ATF3 DDR2 CHMP2B ZDHHC5 P2RX1 RAB3IL1 AKT3 SEMA3B KLHL14 RNF41 PPP1R3C RGS1 MYH9 SH3BP1 VCL CCT2 LURAP1 NEXN DHX29 CPZ COPB1 EDAR HVCN1 RUVBL2 SF3B3 TGFBR2 NUCLEOLIN HEXIM1 DAPK1 PNISR KIF26B SYNE3 KCTD3 ISYNA1 RGL3 STX3 CALM3 METTL3 CABLES1 CLHC1 ABCA4 PKDCC PDE8B ARHGEF25
Column: mmc13.xlsx-Tabelle1-Unnamed_1

Genes (643): PIEZO2 GUCY2C ERP44 ADAMTS9 SOCS1 PLXDC2 CNOT11 CAMK2G UCHL1 MMP7 MPDZ NAPRT TPMT SACK1A PRODH2 DDX41 PLAU SSB PKM TMEM151B SLC41A2 ALDH5A1 ZMYND12 NCALD DNPH1 TLE3 PEG3 GTF2B RIPK2 BIN3 PSMD7 IAH1 PPP1R14B BZW2 BMP1 CYP27A1 ESRRG FBL JPT1 STIP1 SLC60A1 TPI1 SERPINH1 SLC23A3 RIOX2 MED19 FNTA DAO SHMT1 PLPP2 PTX3 PITPNB KPNA2 VWA7 METTL24 ALDH7A1 CHN2 UBE2L6 RAB3D CLIP4 CLDND1 CREB3L1 FH TSPAN15 RCC2 ZNF704 SNAPC2 GRAMD1B MSR1 SERPINA6 GRIP1 CD164 CD151 BTF3L4 BSPRY ARPC5L B3GAT3 CADPS2 LTF NBEAL1 PHLDA3 NDRG2 BUD31 CDADC1 CDK2AP1 FOXS1 FRMD1 PUS1 STAM2 PDLIM4 ALAD MAB21L3 NUPR1 GTF2IRD1 ENTPD8 CASP10 PFN1 S100A12 PTPN9 ARPC2 CHRDL2 FGG NACC1 GIPC1 DERL1 MTHFD1 ABHD6 LTBP2 GPR39 KRT80 IGSF3 ALDH1L1 TMEM178A PPIB A1CF COG2 SLC10A2 PLPP4 EPB41L4A SLC2A11 MET FASTKD3 ETV7 ZFAT DACH1 BTD GPD1 MRPL35 PDIA4 LYAR ETV6 SEC61G NCLN ENOX1 OSTC KCNH6 WNK4 RGS9BP YARS2 ABCB8 CKS2 FMO1 ADGRV1 SLC35A2 DNAJA4 KMT5A SDF2 SLA2 BLOC1S2 ECEL1 FOXRED1 GOLIM4 LY96 DRC1 R3HDM4 SLC9A4 CARD19 PRKCE PHTF1 SEMA3F CMTM7 DDX52 GSKIP PLG PGM2 SH3RF3 SLC15A2 AUP1 RAB34 LGALS8 DHCR24 CDH15 PLCL1 ATP2C2 CENPM ZNF512B RNPC3 PRSS22 PDK2 GPHN SLC52A3 ARL8A AMT MAP3K7 PRELID2 LTBR EARS2 NUDT6 HK3 MCCC2 DDX31 SARDH XYLB ST14 MED9 TPD52L2 EVC2 ZNF593 TOR1A NNT PLCL2 ALDH2 P2RX6 MPL HM13 TSPAN7 RALGAPA2 NKAIN1 EFHD1 DNAJC11 TMEM143 CDKN3 CDH3 RNF144B SEC11A SMAGP TXNDC16 TNFAIP2 PIGA CRYAB HIGD1A MTCH1 TOM1L1 SPNS3 ALG3 ZHX2 SOX6 UCK2 FAM114A1 P4HA2 GNPTAB INSRR AS3MT AKR1A1 ITPR2 MRPL40 MAP2K1 FAXDC2 DIMT1 LSM1 F2RL3 RAP1A SLC35D2 CCM2 TBC1D8 GALNT15 KEL MED10 NAA10 ADAMTSL3 TMEM87B RAN CGNL1 NPAS2 CYP4V2 KATNAL2 RBM34 ITGB6 GTF2E2 LPCAT4 TMED9 DIP2C PARD3B PLEKHA4 C4BPA MIOS PLPPR1 TLCD2 ETNPPL NDST1 PEX1 CDC40 CYP24A1 SGCA RNF149 GOLGA3 ELOVL1 STAC GGH RHBDL1 FBXL15 PSMA5 TLN2 SLC35C1 C1QB SIRAL1 MYOM2 RAB11A FRMPD1 ANKRD13D JPT2 HES4 SLC11A2 TRIM50 CLSTN1 ARHGAP18 TEAD3 PON2 LHPP RCBTB1 GPAT3 RARRES1 HSPA6 SORL1 ERI1 NUDCD1 DECR2 DCAF11 SLC25A48 CYP27B1 HTATIP2 SEC61A1 PTGES PARP8 ENO1 TFEC TXNDC12 CDK2AP2 SLC22A8 ARF5 TUB TRPM8 FLVCR2 GREB1 GPR4 LENG9 BORCS7 ZC3H7B WDR77 NEO1 TRPV4 CAPNS1 CNTD1 CHDH GSTK1 WFDC2 EXOSC3 ANKLE2 FGB SLC2A4RG ATP8B3 GLDN CTSV SLC7A2 NOX4 FKBP11 CLDN4 POMP MTMR4 NME1 SELENOK POLR2H MAD2L2 P4HA1 SLC13A1 PIK3C2G DCDC2 KLC4 UPP1 BAX NRAP IL17RA CD63 TOMM40 PSMD13 GNG10 HAUS6 UBE2A SNRPF LRRC10B SLC22A1 MCF2L2 MAPT MCUB GHDC ROM1 WDR74 MCF2 MYBPC2 TFPT DEPTOR NUDC B3GNT5 FSD1L ELK1 GOLT1B DCT LEAP2 DBP UBE2S IQSEC1 SELENOS QPRT AHSG IGDCC4 PML AHCYL2 SLC10A3 SLC38A5 LIPG HUNK CHRNA4 MTFR1L IL33R TMEM174 LSM8 GPC4 DBT PLEKHG1 TSSK4 MAP1LC3B DLGAP1 GALNT3 SCN2B KCNE3 ALPK2 ZNF277 SLC12A3 SNW1 MAML3 SF3B6 NCK2 FSTL3 TEF UBXN11 CBFB SMIM12 GPR37 DRAP1 PEPD ACADL TFR2 SMLR1 DESI1 RAB13 ESYT1 SCRIB FASN NAMPT ANXA9 RGL1 CFB PIGP LRRC7 NUFIP2 DNASE1 RPF1 TRIM66 ADH5 ITPR3 THNSL2 DMXL1 SACM1L CDC20 MMP1 ADGRG5 DHTKD1 ALDH6A1 CACNB2 NTN3 HECW1 DZIP1 B4GALT5 RPN1 UNC5C FAM171A1 TFG DRAM2 ZCWPW1 GTF3C6 RPF2 PSMA1 DDIT4 FAM3C HPS3 PDAP1 SLC26A7 QDPR WDR4 PDRG1 LRRC42 GLTPD2 FPGS CTXN3 TMEM165 CBX7 DBNDD2 ACTR1A NR1I3 RHOT1 PSD3 DLEC1 TRAPPC13 SNRPA1 TFDP2 MGLL MIOX FRMD8 ATP12A SLC25A15 ATP2B2 TUBGCP2 CLDN5 LSMEM2 CCDC136 TPK1 RAPGEF3 IER5L BCAS3 S100A1 SH3GL1 AMDHD1 MANF CD68 LAMB3 TRUB1 GNAI2 KDSR GCDH CPA4 LYPD1 ACSF2 WDFY2 PTPRD VRK2 TRAM1 ADD3 FAM81A DHRS13 GAL3ST3 CYBA TNFRSF12A KCNA2 ANXA5 PPP1R21 PADI2 NECTIN1 SLC34A1 CDC42EP2 SUSD4 NAV1 ATP6V1B1 MTTP MRPL17 ULK3 SULF2 R3HDM2 RPL27A MTA2 SNRNP27 AURKB TTC38 TFPI2 TPCN2 FAM20A MME RPS20 LAMTOR5 PROC GLUL SLC39A1 ZFAND6 LDLRAD3 DVL1 SYNGR2 ELMOD3 RAD23A B3GLCT SH3GLB1 SCNN1B WDR72 HEXIM2 DNAH10 NUP210 DNAH1 CCDC71L ZNF668 TSPYL4 PHLDA2 DCTPP1 TRPM3 H6PD NUGGC RHBG TRIP10 FBP1 CAPZA1 NRK SERPINE2 ECT2 CAVIN3 AASS PKLR NUDT17 KIAA1549L CAMLG HSF2 EHMT2 PTH1R SLC25A10 ELF3 DEGS1 WWOX KCNJ3 SLC5A9 SGSM1 DCUN1D5 FUOM PDILT KCNJ13 CASP7 NICN1 PSMA7 TNF IDH1 TMEM52B SLC2A5 TOM1L2 RETREG1 F11 PEX11G EXOSC1 COQ8A NOTUM PSMB3 SLC25A4 LDHA TSPAN33 SELENBP1 NANS ITGA3 BICRAL SLC35A3 ABCD3 PDZRN3 THBS2 MOGS ATP1B1 UBE2D1 BCL6 ZNF658 SLIT2 NR2C2AP
Column: mmc13.xlsx-Tabelle1-Unnamed_2

Genes (820): CNTN5 DUSP8 SYTL3 NEGR1 RBPJ KHNYN POLD1 TEKT1 PRDX4 KIFC1 PRSS8 MRAS C9orf152 ANGPTL3 CAMK2B ESR1 HOMEZ IQGAP2 COCH NFATC4 OPHN1 XPC UBE2M FAM110C MAPK8IP3 TIRAP TENM2 HECA PCDH9 RPS18 SHPK MTFR2 JRK MMP14 SLC14A2 ANKRD46 CHSY1 XRCC3 TRAF3IP2 NFKBIL1 ARID5A SF3A2 ATP9B C11orf98 EMC6 TCTA TSSC4 MAP3K9 MGAM TSPAN17 EMILIN2 EIF1 VAMP5 HES6 MTHFD1L UBASH3B FOSB DARS2 NEBL LYVE1 EGFL7 TTLL4 SMC2 PRPF39 VSIG10L HIBCH IL20RB TPBG SLC25A22 GCNT3 BACH2 PRSS35 SEMA4B PLEKHN1 DEPDC1B LDHD GPRC5C SAFB C22orf39 CALML4 PELO AHR MGAT4B SPC24 VPS52 RHBDF2 NFE2L3 SMARCD3 MAPK12 ACAD8 PLXNA1 STIL FERMT1 RNF24 RAP2B DBNDD1 KDM7A DENND1A NQO1 ARID4B ITPKC ECI2 C8A CXorf38 MSL1 THEMIS2 PSTPIP2 AREG CCRL2 SLC12A6 LRRCC1 RPP25 ARL4C PYCR2 DGKH TRIM47 C5AR1 CACNB3 ASPG PRR5 SLC35E4 BCL7A ZGPAT HSD3B7 PLA1A DCLRE1A RCE1 IER3 GPR155 RBBP9 DENND2D UGCG CSNK1D TGFB3 EME1 C1orf115 GIT1 NAPEPLD GGT6 MFN1 IFNAR2 ZNF558 RMI1 ZFP57 HIRIP3 CDCA4 DDA1 KIF24 S100A11 HAO1 GABRB3 GLDC CDT1 TOR4A DPM3 CHEK2 SCX PLSCR1 CEP170B IST1 HOXB7 RHBDD3 AOC2 KLK1 SDC3 UBQLN4 ARG1 ATP1B2 GRAMD1A COL6A1 ZNF513 SYN1 TKT IL31RA PITPNM1 MEGF11 CHMP4C DNTTIP1 USP2 LRRTM2 GPI TMEM151A SLC16A3 MICU3 FBXO9 TMEM26 CDCP1 PLCD3 MAPKAPK2 C9orf40 CENPT MST1R RETN DCTN2 FGFR1 DLG2 RASA2 RIT1 LAMA1 PHF21B TRAF3 CKLF TMUB1 BNIP1 SHROOM4 CNIH4 CEP120 ZNF251 SYNJ1 GLOD5 ZBTB14 STIM2 ACO2 CEP295 MVD LONRF1 CLEC1A KCNK6 HUWE1 KIF5C EXTL2 SLC25A44 ANKRD10 MDK ASPDH DCP2 GPR108 TRMT1 PPP2R1A TXN2 WHAMM SRBD1 CAB39L TRIM17 FAR2 SERPING1 FMO4 FRAT2 HEXB DNAJC27 HSPA12A EAF2 BFAR RALYL EZH2 SF3A1 RASSF6 IFT88 RGS19 PECR KCNN3 TAPBP GMEB2 MYO15B SAMD12 SIPA1 SGK2 LAMA5 BCAP29 NFKBIZ PAFAH1B2 SMAD3 MYOF TMEM140 HDGF ITGB3 GP5 PHYHIP TAC1 FBXL19 SCAF1 GPC5 ACE AMN MCEE TMEM181 CSPP1 SERPINB8 MAP1LC3A ARPC1B BBS10 LPCAT1 PFKP DPEP1 SH2B2 SLC4A4 RNLS KANK1 DENND3 COLEC11 ENO2 DGKQ RAD51D SPATA17 PHF13 PIP4K2B UBE2T TNIP1 WDFY4 DOCK5 DUSP5 PRMT2IP ZNF569 PGPEP1 DPYSL4 GAS2L3 RASSF1 TIPARP DTWD2 ZMYND19 USP35 MOCS2 SPRED3 CDC42SE1 THNSL1 CORO7 AP1G2 ZYX SKIDA1 KRAS GAD1 FAM184A DYNLT1 MPHOSPH9 XDH MBLAC2 UBR3 TEC SPIN1 STARD3 MTURN MEX3A PTTG1IP ELF4 PDGFA ALKBH6 TNS1 SRXN1 LCN2 MYO9B TNK1 PSMB9 KLF3 SLC5A10 SERTAD3 RNF152 TTBK1 ADRM1 KRIT1 CNOT8 LRP2 PHKB SLBP CACNB4 GNL3L PIM1 GALNT7 CLCN5 MARF1 YAP1 CSNK1A1 KCNRG CRTC2 PKN3 NTNG2 KCNN2 PRLR STKLD1 NMB BHMT TNN CNTN1 EPM2A FRZB SIPA1L2 BBC3 NR4A2 CAST KCMF1 ECM2 HNRNPD CDC25B CCDC9 OTUD4 PBDC1 RPS9 C5orf24 ST6GALNAC5 CTCFL HK1 SNX18 SEMA6C RMND1 PPP1R37 AIG1 YIPF1 NEURL4 SOX9 RNF217 HSBP1L1 CYP17A1 ASB9 DTX2 TMEM252 PGR ZNF112 UBC SMCO4 ANKRD13B CASR CERKL GPKOW NEK4 PIM3 NNMT CYB5D1 RPS19 MTFP1 ERLIN2 PSMA3 C1QL3 SGTB IRAK1 YPEL4 EGF INSIG1 PPP2R5E CDKL5 TANK MUC13 ARL5B DDIT3 EPHA4 PNPLA2 RMDN1 GBP2 AGL RPS8 FGFR3 ARID1B MAFG MAPDA MAN1C1 FHL3 DCAF17 ARFGAP3 FOS BDH2 ZBTB21 C1orf216 CHIC2 ZNF606 TMEM101 TAF1D ALOX5AP IL1R2 TMEM132E PRICKLE3 SRSF4 COG5 CNN3 MXD1 CNTN4 SAV1 PROM2 APTX PAX9 PGM2L1 CREB3L2 SEMA3A DUSP19 COL17A1 GNL1 NR3C1 CSRNP1 SLC50A1 BEST1 SLC7A1 ASPN CDC42SE2 ALDOB SLC38A9 WNT9B UBE2J2 DDR1 TMEM86A SEMA6B GABRA3 AUTS2 MRPL36 PHF23 RELA ARL6IP6 SACK1E DGUOK TNFAIP6 MYCN SLC27A3 PKP3 ZNF366 GPR85 MTX3 SLC40A1 RAB42 FADD SNX10 ACSL4 STK39 ASCC3 KLHL4 SYDE2 KCNJ1 ALDH8A1 MAP1S HDHD2 RELB HK2 TEX35 CDK8 MCU ETV4 C16orf89 AP5M1 DNAJC12 APOD RBM17 DENND1B ICAM2 SACS MNT CDC7 SFN GAB2 STEAP4 ADD1 FNBP4 LRRC52 STK11 ANKRD2 LIN37 MARVELD2 CDK9 AKAP9 BMP5 SLC7A11 CIC HYPK FAN1 KIF3C XKR6 HAUS1 RASAL1 MYOM3 PLEKHA7 CCNL2 SENP7 FAM135A SLC6A19 RASD1 BPHL SLC6A20 GUF1 SORCS3 BTG1 SPTAN1 CYTH2 LURAP1L CCNK LRP10 COA3 MFSD2B TNIP2 ABCC3 AOC1 VIL1 SNAPC1 LMF2 MAP4K3 ENPEP TRIM56 CDIPT HNRNPDL MICU2 EIF3G CBLB CBX4 MCAT SLC2A1 AFTPH CCNL1 RPL28 STOML1 DOK3 RRP1 GDF15 AK1 ACAT1 PIGV POLE4 NBL1 FJX1 SAMD14 SMARCD2 MLF2 TRIM11 BST1 ABLIM3 ACOT13 VWA5A MUS81 ITFG2 RRAD AMOTL2 GIMAP4 SLC35B4 CHD7 SMURF1 IGSF11 HLTF NFKB2 C1orf56 EIF2AK3 PDZK1 GSTO1 REEP3 NUDT12 ICAM5 ATXN2L SPHK1 AFM CSNK2A2 RUNDC3B OSBPL6 WDR17 PCDH19 HIC1 SKP2 KLHL42 PNMA5 B3GALNT2 ZBTB44 DNAJC28 TOR1AIP1 KIF26A ZCCHC17 MDFI SRC NR4A1 TPST1 MAP3K6 SPECC1 CPNE3 AKAP11 SPAG5 SMO LMO1 ZBTB46 MFSD2A ENTPD4 GNA13 CYB5R3 CCK SMIM3 GGN IRAK3 NELFB PTPRN CAPN10 TCF21 LAMA3 VMP1 MIER1 MYC DYRK2 SLC26A4 TOR2A URM1 RBM15 EMD SLCO4C1 RUNX1 MORF4L2 ALPK3 TEAD2 NPTX2 UACA ARL4A NGRN KCNA6 MEX3C TMEM186 LSM6 GIT2 MVP GAL FKBPL TMEM243 STK32C ASNS SPDEF DHX32 TICAM1 PTPN2 JOSD1 PAQR7 FHDC1 PTPN21 CA2 TSPAN18 TMTC4 CD83 CDC42EP5 SFT2D1 KCTD13 MAP7 NUBPL MPP7 ANKIB1 SLITRK6 GALNT11 LRRC41 ALOXE3 IPMK STX6 PRKRIP1 PNRC1 PMAIP1 TNFAIP8 KDM3A CSTB ATAD3A SLC22A2 ELOVL6 OXLD1 CD24 RHBDF1 MRO DTX3L TTC21B VSTM4 HGS GPR3 OSGIN1 CNPY3 ZNF628 RNF224 CCDC38 TMEM11 FBLN5 MRE11 ZDHHC20 GLYAT CWH43 A4GNT SLC22A13 SNRPE IMPACT CARM1 KRT7 SUCO DPY19L4 SLC35B2 COL19A1 SMIM18 ADAM17 RBCK1 TFPI LRRIQ3 PSME2 AXIN1 SCRN3 C7 TRABD TMEM80 CD72 MYBBP1A RTTN IL17RD SUCLG2 RNF145 TRIM21 ZNF703 EDN1 TMEM258 CREBL2 NR1H2 BACH1 SLC7A13 FCHSD1 MVK APLNR MID2 FAM117A TMEM163 RWDD2B PLEKHA5 PPP1R18 KIDINS220 GLA LYPLAL1 KDM5B HEMK2 UBD FANCC ARHGEF39 SH3GL2 DDO SYNJ2BP BCAR1 MDM2 RAB20 ZSWIM6 LOXL3 FLOT1 CSNK1E CYB5R5 FZD1 STX11 DAXX PRR7
Column: mmc13.xlsx-Tabelle1-Unnamed_3

Genes (1680): APEH SPATA25 RPL37 CRISP3 FAM50B SERINC5 KLHL22 POLR2B FSCN3 ARPP21 ASH1L SCN11A NELL1 USB1 AP4M1 GMNC MSRA TMEM92 CASP3 OLFM4 A4GALT CD2BP2 DLAT GSPT2 PPEF1 PODXL2 STXBP6 PPP1R3G LETMD1 NRSN2 SMPD2 RDH8 ADCY10 TRPV1 PRMT8 C1orf52 PHETA2 TSSK6 ABCA8 EFCAB10 ZFC3H1 EFCAB13 TMED3 AHI1 ORMDL2 APOOL OTULINL RGS7 VPS35L OSBPL8 ING1 GCKR NRTN SNTG1 FAS CEACAM19 HAND2 KLF12 HTRA2 CELF3 TCEAL9 ZNF16 OTUD5 CCSER1 RPS21 NEDD8 PWWP2B SLC41A1 LIPT2 GPR37L1 GRIN2A TRIM28 RBP5 SLC36A2 PCDH17 KIAA0319 SUSD2 PNPLA3 SH2D3A NT5DC1 EGLN1 TESK1 SNX3 OTOS FAM78B ARHGAP28 SYT10 FNDC1 RFC1 INPP5J OR2I1 TRPM7 B3GAT2 PPP1R3B PMFBP1 ZBTB18 GRAMD2B MCUR1 SNRPG NEU4 CCDC107 DDC SLC33A2 AP2S1 HJV GAN PGAM2 SLC46A1 MAOB PRTN3 ACTL10 P2RY6 SSR4 ZNF619 CBX3 SYT7 CCDC150 FAM151A POLR3B SPATA24 EFCAB11 KIF18B TMEM59L DENR TRNP1 SORCS1 DUSP22 PSME1 DLX4 CYBC1 EPB41L3 SLC28A1 KLC2 PRF1 SLA TIAL1 PYM1 TSPAN14 GPC1 DDRGK1 METTL23 TIFA AKAP6 PTGES2 ZNF362 SLC38A1 CRAT IL17C VOPP1 HMGCLL1 DPYS NLGN3 NDUFAF2 R3HDML OVOL2 SAP25 C11orf71 WDR13 SLC30A8 NANOS1 SLC8B1 MRPL4 NIPSNAP1 SPSB4 KCNK15 PPP2R5A XPO7 UBE2E1 KL SARNP ZNF385A PNPLA1 SLC16A12 AMPH NSRP1 GCA ITPR1 NTN4 DYNLL2 PLD1 GDF5 RETREG3 RAB43 HMGN4 SHLD2 PM20D2 MOB2 ZUP1 MBD3 GOLT1A MYO3B CDKN2B CENPS CFAP300 KHDRBS2 ACSBG2 MGAT1 TMEM94 HCRTR2 DCC OVCH2 MANEA GATC OR2B6 PRKD2 COX18 ECHS1 SCO2 FAM237B RBM7 MT1A ZNF865 ME1 TMEFF2 FAM187A ACKR1 F7 CAMK2A FBXL4 CHP2 CAPN8 AJAP1 GDAP1 ERFE TTLL6 KIF19 AZU1 CLTA PSMB2 ZDHHC13 GTF2E1 ASXL3 OGFOD2 C1orf35 WDR38 TMEM272 TTR ATN1 CKM VSX1 DPM2 EMG1 ERH CEP135 CDC42EP4 RBMS1 KLF16 LSM2 GRIN3A FOXRED2 NCK1 MID1 ZNF25 BICRA TUBB3 CDKN2D HAP1 GJD2 RLF TSHZ1 SH2D7 SLC6A18 GPR87 BAALC MAD2L1BP CSNK1G3 P3H1 C2CD4D RGMB CLYBL PRKACB CENPB SUCNR1 TMCC1 KXD1 STIM1 FBXL6 GARNL3 ILKAP FXYD3 MYDGF MMEL1 SCNN1G FGGY CDK2 ABCB6 SNX22 NDUFS5 PRKN ZNF793 ABCC6 FBXW7 OVGP1 PAX6 TREH KCNA1 CSNK1G2 S100A3 CPD NEUROD1 MEIOB SPINT2 TWF2 EPOP PDGFRL SRSF12 FAM171B THAP4 GNG7 TWIST1 PLPPR2 RTKN FRMD3 PANX1 ARRDC1 WDFY3 SLC2A9 RETSAT FKBP1B WWC2 DYDC2 ATG12 ACSS3 DHDH OGDHL SDHA CAPN1 SLC75A1 TGM2 UBXN2A AGMO MELTF NASP RPL38 UCN MAX MIP KRT17 FILIP1L RSAD1 RAB5IF GAS2 DUSP23 TSPAN2 RPL32 MYORG APOA1 OR2C1 VSIG4 TMEM14A RELT FRMD7 PEF1 PLOD2 CLUL1 OSBPL1A USP20 POC5 DPH7 NBR1 STOM CDHR5 RUBCN CA9 MYH4 AR GALNT2 PDPK1 PROB1 MIMS2 LY6H DGKD FKBP9 CCL3L1 MTNR1A HMCN2 DLGAP5 JMJD6 CST6 GEMIN2 TBC1D30 MRPL16 DYRK4 RASSF10 SVOP SLC7A7 DIAPH1 MSTN ESPN TMEM50A CRABP1 STAC2 DIS3L SLC25A11 HOXA1 MEX3D VLDLR ZMYND11 PLIN3 SIN3B GLRX3 B3GALNT1 IARS2 IL19 LTB4R ABHD4 DDAH1 SYN3 MACC1 YAF2 MIER2 LHCGR USF3 LAPTM4B SLC23A1 RORB KLHL32 NFE2L1 GVQW3 RPS27 TMEM45A DPY30 STRN4 CDC42EP1 CIB1 TMEM102 PTN MCTS1 INHBC ALDH3A2 HINFP QPCT ALDH4A1 ORC6 C5 NKG7 PDCD7 METTL5 KLF1 ARPC3 CUL5 MEAF6 WDR11 NEIL3 POP5 CST3 SLC28A2 EDEM2 KCTD11 SLC5A1 CFAP73 NUP85 GAPDHS CLEC3A PHF10 KIF13A FAM186B PALM SAMM50 VAX2 POFUT4 VPS25 CA1 TRHDE ENO3 GADD45GIP1 TMEM238 ASCL2 SLC25A21 ASAP2 UNC5A NT5C IYD GPR20 CREB3L3 ARHGAP11A ADAMTS2 DFFB ATOH7 CPNE6 FLVCR1 FAM199X KBTBD2 KCNIP4 RNF187 TAOK3 ZFP36L2 PTGDR2 TYRP1 SLC7A9 IL18RAP BICDL2 EPB42 GCM1 SLC5A12 SUGCT TNNI3K ASPNAT RTRAF XKR4 SLC25A28 SMIM17 STYK1 NMI RBMX2 ELANE KIAA0825 C2 RASSF7 RAD9A PAN2 FOXA3 RFC2 MRPS14 AGR2 CTDNEP1 EHHADH LRR1 NR1D1 DHX34 C3orf18 ZNF410 ALDH18A1 FUT4 PFN3 BPI HNF4A TAGLN3 CERS1 DGKB ZDHHC19 CYB5D2 NADK ROR1 NOL4 KCNJ11 NSD2 LMO7 FDX1 RNF223 CHRM3 RARRES2 CARMIL3 GRK2 EPB41 FOXN1 BCL2 S100A6 SELENOM CNTN3 HDX LEMD1 B4GALT2 PAXX ANKRD13A CLEC2L SLC22A6 SLC61A1 GAL3ST2 IL9 MOCOS XTBD1 FCN2 IFT43 KIAA0930 ART1 ZNF488 GABARAPL1 DHODH HMGCS2 GRIN3B YIPF2 PTPRR KCNJ9 PAGE2B AGK PDCD11 CSNK2B VPS11 NELFE STK32B DAZAP1 GRK5 ARHGAP22 TRAF7 SHCBP1 FAM222A GMIP KRI1 KCNJ5 INPP1 MC1R C4BPB MSC YPEL3 MEI4 CCNA2 SEMA5B NKAIN2 KCNV1 AARS2 NCAPG GALM PRR14 FBXO3 OR10Z1 HINT1 GFM1 PUSL1 RPRD2 TMEM100 DIO1 KRT5 FGF17 GJB1 KCNAB2 NEK7 YIPF7 PHKG1 RPS17 CALML6 ZBTB45 HDHD3 TBL1XR1 ICA1 PFDN6 FAM89B HS3ST1 SSUH2 IGDCC3 TRPC4 CASP14 CDHR3 NDUFV1 COQ5 UQCRC2 WDR45 KIF14 IL1A VSTM5 SPATS2 ZHX1 SH2D5 DDX25 STX1A ANO3 CD274 WDR31 FGL1 MROH2A ACHE MIGA1 AFMID RUSC1 AKAP1 UPP2 TAP2 TESC CHRM5 DNAJC19 AGXT2 GDF6 SGTA RHBDL2 RRAGA DIO2 DHX35 ACOT6 SLC35F5 RAB27A ST6GAL2 TNFSF9 SYNDIG1 STXBP2 LRRC55 GCC1 LHFPL5 MBOAT7 RRAS KAT6B CDH18 ZCCHC3 ALG9 KYAT1 WDR54 CNR1 ACP5 TRAPPC4 BMP7 SHKBP1 EEF1D PHF20 FAP FPGT CRACR2A GABRG1 TRMT11 RIDA HELT ZNF711 LHFPL2 KIF17 KDELR1 CDH20 TTC22 CENPH SLC16A2 F10 NXT1 TPPP RIMKLB PSMA6 NXNL2 OLIG1 APOC3 ANAPC4 MGAT4C GPS1 USP19 RNF8 MEF2B ZNF713 APCDD1L NECTIN4 SCG2 ZNF41 ABCC11 RPP38 CTHRC1 SLC8A2 MARCO CYP26A1 CREG2 ABHD14A FSTL4 NELFA GRIA3 LANCL1 CTSD SPAG4 DRC12 ENPP6 SDHD CCDC195 DMKN SMIM29 CD164L2 RHPN1 ACSL6 PKD2 SEC14L5 LRAT S100A14 ST13 TMEM54 TMEM51 PDK1 SLC6A13 PSENEN MYMK TLL2 RPS10 CNIH3 FBXO42 PLA2G12B C11orf91 MYL12B COL24A1 EFNA3 ETHE1 TRAPPC5 PMS2 GLB1L2 SLC16A9 SLC8A1 RPL36AL SUCLG1 RCAN2 CCDC137 TMEM130 SYF2 SSBP4 TTC39C CEMIP2 AGT DEPP1 ABCG8 ZDHHC18 SLC9A2 CDC20B RABAC1 TTC9 TBCB METTL22 ANP32B USP13 C5AR2 INA ITPRIP TCEA3 CBLN1 MRPL9 TDRKH GRM1 IQSEC3 DNAJC22 GYG1 ZNF268 AGPAT3 CCDC73 ADGRF3 BCL2L15 SLC43A1 PADI4 SLC37A4 CBR4 MED27 CYSRT1 RNF25 TBL2 COX11 FGF7 DUSP6 PROSER2 FAM219A ROMO1 ATP23 OAZ1 C2CD2 IFI30 NOS1 CIB4 C12orf75 DPY19L3 HRH1 SERPINB1 ATL1 SERPINA4 PEX12 LINGO2 CC2D1A IDH3A ACAA1 CD47 B2M RPL29 CTNNBIP1 COLEC10 LYN OIT3 KRT10 MTO1 SDHAF1 BPIFA2 GLYR1 HAL KCNJ16 DSC2 SLC47A1 RTL4 SCD5 CXCR5 MIEN1 PSORS1C2 CORO6 PPARG THUMPD2 MSANTD3 PPP1R10 SMOX ZNF581 RNF122 MIA GCFC2 ABHD10 PTK6 TRDMT1 FABP1 ATP6V0B EBF4 ZNF180 DDX39A TRIM10 CDCA8 ANKRD31 PLXNA3 MRPS5 FECH OLIG2 PCSK1 SERPINA5 FOXQ1 PIWIL4 CASKIN1 C17orf75 GLI3 TIMM17B BBOX1 AGTR1 BRINP1 NECAP2 CACUL1 PIGBOS1 ARID3A DOK1 ROPN1L GHRL SLC4A5 SNTA1 TTC28 DELE1 SPINK1 ZNF787 PKMYT1 HPCA SDR39U1 PLEKHS1 TMEM259 SLC2A12 PRDM7 UCN2 PLA2G2D HIBADH RHOV EFNA5 VTN SMIM35 IFNLR1 MINK1 PXMP2 TPPP2 TRPM6 ATXN7L1 HADH AHCY PSMG3 NEFH SLC43A3 MYH8 TRMT112 AKAP17A UPB1 RAB33A TOP1MT GATM ZFYVE9 TSPYL1 TESMIN GRIFIN EPHX4 DBH SERPINA7 WEE2 SLC30A9 GLG1 C3orf62 ADORA3 GNRH1 PRPS2 HES7 DLD PNMA2 SEL1L3 MIF FCGRT CYP46A1 SS18L2 GEMIN7 SLC34A2 LRRC8E NTAN1 FCER1G CCDC33 WIF1 RDH12 CWC15 MPO RALGPS2 SLCO5A1 CORT BUB1 GTF2I ATP5IF1 DNMT3L KCNK10 AFP SYT16 SLC36A4 NGEF ESPL1 RAD54L P2RY14 FBXO2 KLHL1 HBM CRYL1 PADI1 OXR1 AARD NPY5R MRGBP BKGD THRSP STPG2 GPHA2 PSMC3IP KCNQ2 KCNE5 DRD4 RELL2 LBP COL11A2 GCLM VWA8 XPO5 FBXO21 RPS11 P2RY11 OXCT1 RPL39 CUBN NFKBIE CNOT9 TLCD1 AFG1L SLC39A5 TGM7 SPINDOC SLC1A3 ING2 ADA SPATA16 MTAP CCDC152 CDC27 FNDC5 IL18R1 YEATS2 COQ10A VXN GNG5 ZPLD1 IMPDH1 SYCE2 EDA CTXN1 DNAJC16 MPZL1 SAMD10 MROH6 DEMA1 NAB2 RAG2 POLD4 MYH1 RBBP5 MIIP FAM50A TANGO6 SLC28A3 AGMAT PRKAA2 ANLN SCN3A AKAP4 CARHSP1 ZNF641 PRR29 DCTD TMEM62 HPSE LHX4 CCDC87 KLHL33 ZNF575 ULK4 C1QTNF1 SPHK2 CHAD IL17D KDM4A CHPF PLEKHF1 EPX OTOGL PDE3A LDAH VPS36 LCA5L TRIM59 C14orf119 NLRP9 CSMD1 FAM177B CWF19L2 TCF24 PIGO TEX261 PARM1 VAT1L DNAJC7 GPRIN1 RPL35 PLCH2 FAABTP TNFSF14 EXOC3 BTBD10 KLHL2 BBOF1 MSL3 CADM3 DHRS4 CBLN4 ARHGAP26 HABP2 TBX19 PRDX3 SPIN4 DPYSL5 STX4 NDUFS1 LYPLA2 CHRNE COMP KRT19 ZCCHC7 CFAP57 C13orf42 SEC62 ARTN SLC5A2 MARK2 TCF20 HSF1 DMRTA1 MLKL GAST AQP9 TLE1 SQOR SORBS2 CD81 GLIPR1L2 CLDN16 EGLN3 DPP7 HRG ASH2L SCGB1D1 GLMN SOD2 TLNRD1 MS4A10 IMMT LCN8 MYO7A CELSR1 ASB15 SMYD2 GNB2 PGCKA1 GPC2 KIF2A PTPN4 BEST4 SAYSD1 CLIC6 TMC1 CD58 STXBP5 SRSF9 ATP6V0E2 FBXL5 CER1 TNFSF15 SGCD RPS3 LNP1 RNF20 ATP5F1A SLC17A4 COMMD8 FAM161B KCNK3 RPP21 CCER2 CNDP1 ERGIC2 CYB5B ZNF292 RGS8 ERN1 CACNA2D1 GRHL3 EMILIN3 C8orf76 CDR2L TCL1B SMIM19 STPG3 VSNL1 PACS1 TMEM200B BMPR1B FOXD1 SOAT1 CDH9 ERO1A CEL TBCA CXCL8 GPLD1 TRIM38 GALC TBC1D10B UBXN1 SFTPB TMEM265 SCNM1 DND1 CENPC PCK2 TRIM63 DOK6 GSG1L SCAMP5 CLEC16A PLPPR4 LAPTM4A SERINC4 ECHDC1 LIN52 ACSBG1 PTPRH KLRD1 L2HGDH GBA2 NTSR1 MROH7 RPL37A FAM240A PGLYRP1 ZNF165 FLOT2 NOP10 SQLE CDC123 STMN3 COMTD1 C1QTNF12 RALGPS1 SLC25A34 EML3 UBALD2 BTBD16 RASA3 CTSZ AGRP C2CD5 SGK3 CHAF1B LRPPRC USP51 KMO SLC48A1 MPZL3 AHSP AQP1 IL2RA MESD TRMT2B FAM89A RPS28 OGDH ALAS2 ZNF70 ADAT3 ALOX5 BLOC1S4 ODAM LENG1 OCA2 TINCR PTAFR ASS1 DHRS11 IDNK PUF60 VPS50 TEX52 ADGRG3 ZP2 PKN1 HMBOX1 OPCML CD8B SACK1D DCXR HPD BID TNMD CALB1 SLC12A8 LGALS2 PTER GAREM2 PDCD5 TRMO ITPA PIP5KL1 PDSS2 KRTCAP2 ACOT7 RHCE UBA6 RAB40C KDM8 CNTNAP4 COL9A1 ENTPD6 CIB2 EPHX2 ABHD11 ENTPD3 EHBP1 LSAMP LEMD2 MAPK14 HRK FANCI UNC80 RTL5 KRTDAP HPRT1 RBX1 TKFC PSMA4 PLD5 PI15 AP1S1 RPS12 NDUFA5 SLC37A1 TARS2 LRFN4 ABAT GPR84 C1QC KBTBD6 GTPBP2 ABLIM2 ZNF579 SPACA4 DMGDH CDC26 PLEKHA1 MYBL2 CHST11 PHYH ADAM10 ZNF804B SLC35H1 INSL3 PEG10 RFPL4B CCDC124 DPT AWAT2 P2RX2 GFPT1 NAA35 MARCKSL1 CTXND1 PGLS AUNIP MELK KHK DNTT GPR180 KCTD16 TALDO1 TRUB2 CPNE4 ZPBP ACOT12 TMPRSS6 TTLL7 ARRDC2 QSOX1 PRMT9 CAT B4GAT1 SMCO2 PPP1R35 MAPK13 OSGEPL1 CUX1 PLBD2 APOH C8orf58 RPL18 TMEM132A PAQR9 ATF5 DCTN1 PUM3 SLC13A5 CRHR1 UBE2C SCAND1 CPSF4 MRPL52 NRL RBM11 ADAMTS17 SNRPB TM7SF2 LHFPL3 TCN1 THEM6 SLC15A4 ATPAF1 SFTA2 ZBED1 SIX3 LSM7 EEFSEC COG8 SH3BGRL3 LRRN3 ZNF541 RMC1 ANKRD63 COX6B2 RPLP0 YDJC GJB3 FER1L6 NRDC NFE2 HRAS ARL10 TIGAR AGAP3 HOXD1 PLCG2 ZNF385B ABCA12 KY PARG RP9 TGFBR3L ALOX15B ADAM32 ATG7 SLPI PRMT1 SCAMP4 OMD NPTXR HS3ST2 EEF1A2 VMAC ARPIN ST6GALNAC4 SLCO1A2 UBE2D4 IL4I1 CENPW GRK6 TCIM ASPA CRLF1 PPP3CC CFAP54 SAXO6 XK DCP1A CARNMT1 PLCZ1 FNDC11 SLC26A9 BHMT2 UQCC2 FARS2 NEFL STARD3NL PRDM2 LDLRAP1 CLEC4G ARSB APMAP BSN GIPR TSGA13 STK35 SRRM4 RAB9A SERPINE3 PCCB CTBP1 MESP1 KCNK13 MTCP1 BNIP2 UCHL3 RAB8B GFOD1 SCN9A TNS4 ASF1B SOS2 KLHL20 PLEK2 PTGFRN GNA15 TOGARAM1 INTS1 RNASEK RHAG GIPC2 AIFM2 FADS3 UNC79 P2RY13 EMC7 RIBC2 TENT4B SIRT6 ALPK1 LGSN ANXA11 SLC13A2 MAMDC2 LIG3 SLC22A14 KCNS1 HRCT1 MAP2K2 RFXANK AGTR2 SLC11A1 KCTD17 LMBRD2 NSUN5 FCAR SNRPA VAMP8 ORAI1 CCDC89 CHPF2 RPS24 PARP2 INCA1 SSH3 TRIR ZNF772 CCNE2 SCMH1 ENPP7 BCAP31 HSD17B8 C1orf122 IGF2BP1 PLK1 ADGRF4 MGAM2 HAUS8 PCYT1B EEF1AKMT4 NPPB RGN RPS6KA4 USF1 GDI1 ATXN7L3B TMEM40 SCART1 SP6 C3orf85 SPRY1 QPCTL ZIC2 BCL7B DALRD3 E2F5 TBC1D2 NRIP2 ZYG11A KLHL30 FDXACB1 SESTD1 KLKB1 HTR3A SPOCD1 AKAP19 C11orf42 ACOX2 LGR5 MTM1 CYP19A1 RAB4B MCCC1 AGXT ARHGEF38 RNPEPL1 CISD3 CDK14 LYRM7 FNDC3B PHGDH LAPTM5 RAB32 DOC2B PRSS53 CLRN2 CES3 TRNAU1AP SIAH3 PAH MICU1 MAPK7 CITED1 UIMC1 SHISA5 MYL12A RALY STX7 CIART PPM1L SLCO4A1 WBP2 SNRPD2 GPD1L LGI1 CCND3 CERS5 IL11 AKT1 CNGB3 GABRA4 CELF6 BLVRA DSEL SUCLA2 LIME1 TM2D3 SLC35G2 TLR2 CRP ISOC1 CLEC2B SPTA1 CDC37 FAM13C TMEM223 GNB5 SPATA6L SPRYD4 SLC6A7 UHRF1 CLASRP INSIG2 GADL1 PISD CHI3L2 MAP3K10 GDNF DAPK3 HACL2 SSTR1 EPPIN LZTS2 AKIP1 MYOZ2 SLC35D1 LARS2 SPOCK2 SAMD8
Column: mmc13.xlsx-Tabelle1-Unnamed_6

Paper: PMC13769472 (part 3 of 4)
